Paper: PMC9676631
Gene lists read by software from the paper's tables and supplementary files (Rummagene). Names were converted to human gene symbols, whatever the organism studied; row order is not kept.

Column: mmc2.xlsx-Table_S1_Differentially_expres-Supplementary_Table_1_Differentially_expressed_genes_between_GITR_and_GITR-_Treg_cells_related_to_Figure_1D; mmc2.xlsx-Table_S1_Differentially_expres-Unnamed_7
Caption: Table S1. Differentially expressed genes between GITR+ and GITR− Treg cells, related to Figure 1D
Genes (624): VPS25 ATP1A1 DUSP16 MGAT4A PRDX2 PIK3R1 SFPQ SBDS IL21R MYO1G COX5A SIT1 CLEC2B IKZF2 SH2D2A TGIF1 CYTH1 LAG3 FTH1 KLRB1 FYN PITPNC1 PKM RPA3 CXCR6 SHMT2 HSPA5 IQGAP2 GADD45A PRDM1 SRSF2 SOD2 FAM177A1 MACF1 GALM LYRM4 CD96 RGS2 LSP1 HPRT1 PSMB6 TSPAN5 CCDC167 NPTN JUNB AREG CAMLG GRSF1 ISG15 TXN RHOC RTKN2 HLA-DMA PPP1CA IL2RA FERMT3 GIMAP5 OAS1 PPA1 IL2RB ARHGEF3 ASXL1 PGC PNRC1 F5 PLIN2 GLIPR1 S1PR1 WDR74 GRINA CHMP2A FIS1 IL1R2 PABPC1 ANKRD28 ARPC1B BABAM2 CEMIP2 BAX ACAA1 GIMAP7 NR4A1 TALDO1 ZBTB38 NOP10 CCL20 CDKN2A PRDX5 PYCARD GSPT1 AKIRIN1 GK NFATC2 BTG2 SDCBP NME1 NDUFB7 FUS SF1 HSPB1 ADI1 PER1 IAH1 EPSTI1 PFKFB3 GBP4 ARRB2 HDAC7 EML2 ZNRF1 MRPS34 TNFRSF9 STAT4 ISOC1 CD7 PHLDA2 INPP4B LAYN LY75 DESI1 NDUFA7 MCUB TXNIP SLAMF1 IFI6 SEC14L1 HERC5 PDIA3 CCNG2 DCXR AGTRAP TRAT1 NUDT5 ATP1B3 PAPSS1 TMEM106C ATP2B1 PASK SEC11C PMAIP1 STK38 PPP2R5C CARD16 TRAF3 LY6E NR4A2 POLR1E FAM53C GPR183 PTTG1 MRPL51 ZEB2 CRADD JAKMIP1 ANAPC11 UCP2 AKIP1 PARK7 FAM110A MZB1 HINT2 FAM53B TNFRSF1B SELENOK RSRP1 CD48 COPZ1 S100A4 CD55 ANXA1 TRAF1 BCAS2 S100A11 PRELID1 ATP13A3 CEBPZ CD47 CTSC SPATS2L FKBP5 HLA-DPA1 ZFP36 ANTKMT SORL1 UGP2 RUNX2 EMB SNRPC TFRC TNIP3 SFT2D1 CNOT6L ARID5A USP36 TSEN54 SERINC5 IFNGR1 STMN1 ZNF331 ITGB7 CCM2 ANP32A VAMP8 BACC1 MICAL2 MBP HTATIP2 SLC25A11 BST2 PLAAT4 LIMA1 SC5D PMVK ADAM19 TNFSF8 TBCB IDI1 MRPL28 STOM MT-ND6 IFI27L2 RNF149 HNRNPUL1 MX2 INPP5F GPR171 MRPL52 PTRHD1 COMT ATP5ME TBC1D4 CSK RBBP8 BARD1 RGS1 CUL9 EEIG1 PAFAH1B3 NCOR2 ICAM1 STN1 UTRN RPS27L CLIC1 IKBKE ST3GAL1 MECP2 SGMS1 NINJ2 TGFB1 FBXO34 SERP1 ZBTB32 LMO4 USP48 UQCC2 NR4A3 ICOS TPP1 TUBB4B CST7 THEMIS CITED2 CTNNA1 CCSER2 GLCCI1 GZMM LEPROTL1 GPI CD38 ANKRD12 FABP5 RBMS1 PSMB8 FAS NMRK1 TYMP SEMA4D LAMTOR2 PDCD4 RANBP2 OAT GLRX LAX1 SYNE1 PTMS TIGIT NCF4 KCNN4 DUSP4 RAP2B STARD7 RPL27A ENO1 MIIP ERO1B CALM3 GADD45G BRAF DENND4A CORO1B TC2N MYL6B APOBEC3C TNRC6B CAMK4 SKIL LSM2 IL12RB1 BLOC1S1 SCML4 IFITM1 ANKRD10 HPGD FRMD4B GCHFR KLF2 ITPA RALGAPA1 SASH3 RASGRP2 CD74 FKBP1A POU2F2 TRIB1 TNFRSF4 IDS TNIP2 LUC7L PDCD1 GSTO1 YPEL5 PDE3B ABLIM1 PRKX FOXP3 NUCB2 RNF138 PELI1 HLA-DRB1 RHBDD2 ACTA2 TGFBR2 LTA GBP2 LASP1 RASA3 TNIP1 LAMTOR4 MAGEH1 SLC2A3 CXCR3 TMEM243 DECR1 PHF20L1 TRIB2 CCNH PPM1G CD99 DYNLRB1 HSPA1A IRF4 HLA-DQA1 NDFIP2 ATOX1 NDUFB3 SLC7A5 ECH1 IL2RG RAC2 AP2S1 INPP1 AP3M2 AHNAK GIMAP1 ETV7 NAMPT MAT2B CUTA TMEM140 IGFLR1 CYBC1 CHD1 MYADM KLF3 MAST4 SH3TC1 H4C3 PRKAR2A PHF1 AIP RAB30 ARHGAP25 DCP2 ZC2HC1A NT5C ACOT9 XBP1 ATP5IF1 TNFRSF18 IL32 TMEM123 PSMB2 ADGRE5 USP3 NOP53 MAL FLT3LG TARS3 EML4 SKAP1 RFK PSME3IP1 GCNT1 IL12RB2 RNF19A NICOL1 DDB2 PTPN13 PCF11 LAIR2 NDUFS6 EBI3 CRYBG1 MAP4K1 LEF1 SKI CD247 TTN CELF2 AKAP13 CNIH1 COMMD3 PIM2 IL1R1 TFF1 CISD2 KAT2B CD69 HSPA1B CASP1 COX7A2L IRF2BP2 SGK1 SLC12A6 RPL22L1 SCAND1 ATP1B1 GIMAP4 CD27 ARHGEF7 BHLHE40 AGPAT5 PSMB3 RBL2 DNAJB9 DNAJB4 SYNGR2 SNX5 CTSA HOXB2 CXCR4 CMTM7 SERPINB9 DYNLT3 RNF213 MARCKSL1 TUBB STK17A DYNC1I2 SAT1 SUN2 ZFP36L2 PDE4D DNPH1 CD79B LGALS1 PHTF2 PTPRJ ABI3 BAK1 ALOX5AP LPIN2 PTGER4 PHACTR2 MT2A PHLDA1 PPP1R7 RPL38 CD320 PPP1R18 CXCL13 VPS37B RPS20 MCCC2 GNG5 NDUFA11 SYTL2 EMD SMS USP12 COX17 ACP5 CCL4 IL7R MIEN1 UQCRQ ZC3H12D CAMK1D TXNDC11 CHST7 RNF125 PML GBP5 SMARCA2 POLR2A PLK3 PNP RHOG OSBPL8 MAP2K3 CDK17 BTG3 CREM CFLAR GLUL TRAPPC1 EEF1B2 NDUFA13 NR3C1 SINHCAF WDR1 IL10RA CENPM ERI1 DCPS PHPT1 ROMO1 TUBA1A MUC5AC CTLA4 RNF187 FKBP11 ERN1 DEGS1 HNRNPLL SIRPG SLC38A1 SARAF ELL2 BATF PLEKHA2 ENTPD1 STX11 GPR65 NABP2 SOX4 TRIM69 NINJ1 KRAS NDUFC2 NUDT1 HDIP1 NKG7 NCOA7 PTPN7 MAP3K4 CCND2 MAT2A TCF7 CCL5 CSNK1D ELMO1 GADD45B PCSK1N CCR7 VDR TUBA4A MCM5 MRPL4 ICA1 WDR83OS CD40LG LYST OTUD5 ARRDC2 LITAF NFKB1 PCED1B SLC39A8 ACTN4 CIMAP1B AHI1 PRMT9 BCL2L1 RNASET2 ASB2 ETV3 RGCC PRDX3 CISD3 STAM CHMP1B ZC3H7A CCR8 KDM6B ID3 CD6 NDUFB1 EFHD2 GZMA HS3ST3B1 RANBP1 BACH1 CD70 ETF1 CYC1 ATP8A1 PARP8 CCND3 STING1 MAP1LC3A EZR PSMA5

Column: mmc3.xlsx-Table_S2_Differentially_expres-Supplementary_Table_2_Differentially_expressed_genes_between_GITR_and_GITR-_Tconv_cells_related_to_Figure_1E; mmc3.xlsx-Table_S2_Differentially_expres-Unnamed_7
Caption: Table S2. Differentially expressed genes between GITR+ and GITR− Tconv cells, related to Figure 1E
Genes (968): ZC3H18 SREK1 SPG21 EEF1B2 CITED2 MDM4 DAZAP2 NDUFB2 OST4 BRD1 TUBB4B TOX RBM26 CCNG2 SELENOH VIM TRAF4 SYNGR2 ARID5B IDS TOMM5 BIN2 CDKN1A PARP14 CD55 ID1 ICOS STOM CD6 IKZF3 UBE2A HELB RICTOR RAB11FIP1 RNF139 ARHGEF1 PICALM RPS21 CTSA APH1A RPL5 CHCHD10 BTG2 APOL6 TIMP1 CCDC6 CIAO2A RSU1 OCIAD2 VMP1 UBE2K FXR1 BIN1 PRP4K RPLP0 PTP4A2 CTSW DRAP1 MORC3 RGS1 TPI1 RPS25 USP34 BCL2 GIMAP1 RPN1 PPID PDCD7 KLF10 BSG MFAP1 DUSP5 CIAO2B PLAAT4 CRIP1 MAP3K1 HSP90AA1 SSR2 SQSTM1 ARLN SRSF3 HOOK2 SF3B4 FBL U2AF1 NKG7 CEP350 CDC26 ABHD17A EEF1G SET SYTL3 NHP2 NDUFAB1 EPC1 MYL12A VEZT SYF2 N4BP2L2 DUT TEX264 RAB1B SNRPA INTS6 CCDC88C ZMYM2 NR1H2 DNAAF2 DCXR LIMS1 TTC14 NAP1L1 OVCA2 BACH1 MEA1 RCN2 MYCBP2 SON LRRC8C GCH1 CEMIP2 TLE4 CXCL8 HSPA2 ZBTB20 PGAM1 CLEC2D EIF3K MID1IP1 DIS3 ANXA1 LIMD2 EIF3L DDX24 RBKS DNAJB9 BLOC1S1 ZKSCAN1 HCFC1R1 ERP29 PPDPF RSRC2 ATF7IP CKS2 BIRC3 LY6E ARL6IP1 SPAG9 RESF1 METTL8 PLAC8 FOSB BNIP3 PPIB KANSL1 PGK1 RARA BICDL1 PDLIM2 VPS13C CCDC85B NR3C1 ZFP36 EIF1AY CHD6 RBM39 N4BP1 DNAJB6 C12orf75 PRDM2 JARID2 LTB CMTM3 TSPYL2 JPT1 CDK2AP2 SMARCA2 REL GTF2B FAM107B HSF1 DDOST PIM3 S100A6 PFN1 DDX6 CYCS ZDBF2 ZCCHC8 NEU1 RBM5 PIK3R1 BTF3 ALKBH7 KLF9 PSMB9 NOSIP ARPC1B CNN2 EEF2 ACTB CTSD DCP2 SLC4A7 ARPC3 LAT CAPG FOXN2 ARF4 SLFN5 EPSTI1 RGCC GNAS LMNA EIF5A TMEM43 RORA USP8 CTCF ZYX BPTF TC2N ATXN7L3B ZC3H13 CAMK1D EIF3J ANKRD37 ATP1A1 HLA-DRA CENPC GUK1 TYROBP NGRN TUBA1A IPCEF1 SNRPN BHLHE40 LPIN1 TRAPPC5 SLTM ATXN1 UPF2 PRNP CORO1A RNF11 ABHD14B JMY SMCHD1 TMBIM1 TNRC6B CD48 JUND URI1 EIF3F GLS TOMM7 RASGRP2 BCAP31 YBX1 UGCG NR4A2 AKNA BATF PCBP1 ATP5F1B SMAP2 PLSCR3 EIF4B BRD9 PDIA3 AKAP9 SLAIN2 CD74 ITGB2 LDHA MALT1 RNF19A SURF4 PRPF38B APOBEC3G ZNF106 TMA7 SH2D2A CD69 KPNA2 COX16 RELA NDUFA3 TIGIT TMEM219 FOXO1 HPCAL1 IFI16 ASXL2 SAMSN1 ETHE1 RPS17 ANXA5 DSTN CREBBP IQGAP2 RABGAP1L CUL3 ZNF638 BCCIP PERP OXA1L CHORDC1 PLIN2 MAP3K4 PLEKHA3 BRD2 CD5 SERTAD1 HIPK1 TMED2 ANXA2 MZT2B ATRX ARHGDIA SMG1 RASGRP1 CD81 CXCR3 WDR1 CIB1 NIBAN1 PHTF2 P4HB PHACTR2 M6PR HSP90AB1 GPBP1 MRPL1 SLC71A1 SELENOK NAMPT MRPL18 SEC13 TNFRSF18 VCP CLIP1 KRTCAP2 ACTG1 ALOX5AP SRRM2 AGFG1 MAST4 CBLB DNAJC21 PRDM1 TUBA1B SPCS1 SCP2 AAK1 SPEN EP300 DNAJC7 ROMO1 STAT3 MAGED2 STK4 CNBP HIGD2A AKAP13 CDR2 FKBP5 NDUFA1 SF3A1 STAM LITAF CNOT6L PTP4A1 TMEM230 GCC2 PSME2 GIMAP4 HMGA1 UXT GLIPR2 MRPS24 CWF19L2 PPP1CA KPNA4 UTRN WAS PGA3 RALY SUZ12 TMEM35B REEP5 CAMLG NDUFA11 MAPRE2 IER2 DPP4 EIF3H EIF5B LIME1 ODF2L UBE2D2 CD3E TM9SF3 UFC1 TUBB LGALS1 PPP2R1A DHRS7 RPS10 SMDT1 PIP4K2A SCML4 ANKRD36C CNPY3 RPL4 UBXN1 RBPJ CMPK1 IFNGR1 MDH2 NDUFB6 KCNA3 SAP18 RALA HNRNPH1 PCNX4 PSMA6 C12orf57 RAB6A GRK2 HINT1 POLR1H NDUFB8 EGR1 EPB41 PPP4R3A YIPF5 GABARAP PSMB3 ILF2 INO80D NAAA TRAPPC1 PIM1 CCR7 PPP1R11 MAGOH RIOK3 ICAM3 NXT1 TMED10 NAP1L4 MYC C6orf62 AHI1 TAF10 SRSF6 GNG5 ARID4B LCK SLC1A5 PHF1 SFPQ RRBP1 FOXP1 NR4A1 POLR1C FXYD5 LMAN2 CSNK2B HMGN2 GDI2 IFITM1 GOLGA8B TUBA4A USF2 ELOC TUBA1C AQP3 MAX ZRANB2 BCL3 ETV3 PASK IL2RA ATOSA UBE2V1 GLCCI1 SDHD UBE2D1 BCL2L11 HCST RPS13 UHRF2 PHB2 IRF4 IL6ST TBCB HSPH1 EMC4 TOB1 ARHGAP15 BOD1L1 HNRNPD TSPO EIF4A3 DUSP16 LSP1 LYSMD2 PSMB6 XBP1 RPL7A RPSA PRDX2 ANKRD28 CFL1 IL18R1 JAK1 NOP53 RASGEF1B OTUB1 EIF4A1 SLC5A3 CNTRL SLC2A3 FOS CHMP1B CYB5R3 TMUB1 RNF126 NCOR2 SYTL1 LIPF MAF INO80E COX6B1 ZC3H7A RPL36AL PITHD1 TYMP TAX1BP1 DUSP1 SNRPG CDK13 FURIN ATM AUP1 MARCKSL1 CST7 MYDGF CHD8 NRBP1 TMEM109 NHERF1 CCDC124 NCOA7 GADD45B NR4A3 CREBZF PDE4A ANXA11 C11orf98 S1PR1 LUC7L3 STRAP FKBP11 HSPA5 CALM2 HSPD1 DDHD1 RBM25 PABPC1 CAPZB TNFRSF9 S100A10 CCL5 VAMP2 CLPP TBCC PCBP2 SH3BGRL3 FOSL2 NDUFB11 ZNF831 MDFIC NUFIP2 GTF2A2 ZNF207 POLD4 NAF1 RAB5IF CSTB WAC PAF1 PTPN22 HNRNPA0 R3HDM4 ARF1 ATP2A2 FLT3LG KAT6B KMT2A PTGER4 ATP6V0C FYN RGS19 RNF5 SLC25A3 C1QBP HMGN4 RAB11A TMEM123 ADIPOR1 RTF1 H2AX ARFGEF1 DNAJA4 NME2 EGLN2 GPRIN3 WDR26 SIT1 RPS4Y1 SSU72 COX6A1 ERVK3-1 CTLA4 GTF3A USP15 SOCS1 ARL2BP CCDC117 UPP1 PPP3CC RUNX3 GADD45A CFAP36 SLC66A3 H1-10 SCAF11 EHD1 OGA HNRNPU MYL12B ARPC4 SLC39A8 JCHAIN YPEL5 CYSTM1 DEDD2 PTPRCAP GZMM TMEM259 PYHIN1 GNL1 ZNRF1 SELPLG NSD3 KDELR1 ATP5PB NCOA2 PTGER2 TBC1D4 RPL22 ZC3H12A TUBB2A TLK1 CALR FOXP3 SLC25A6 PNP UAP1 TAGLN2 BCL7B ALDOA BRD4 SMC5 GSTK1 RGS14 MIS18BP1 RNMT PSMA2 STK17B MGST3 ZNF292 ARRB2 LDHB EMD CMC2 ERGIC3 SNRPD2 ADAM10 COX7A2L CMTM8 ACD NDUFB9 IQGAP1 SELENOM CHD3 SEC61B GPATCH8 DUSP4 MTFP1 GZMK ZBTB38 PKM ABLIM1 RHOB ADAM8 GPX4 SLC25A5 NKTR RAD23A SF3A2 ERBIN CAPN2 EMP3 S100A11 GYG1 ENTPD1 PRDX6 ZC3HAV1 CSNK1G2 BRD7 ZNF451 NCK2 PAXBP1 NAA16 RBM3 UBALD2 GZMA H4C3 MYO5A RPL22L1 ATP5MC2 PSME1 HAX1 DHX36 GNG2 SMC4 RASA3 RABAC1 RAP1B LRRC59 BDP1 YPEL3 PNPLA2 DAD1 PPA1 METRNL HBS1L PSMB10 MPHOSPH8 PRRC2C ETS1 CCNI TXNIP MLF2 ARHGDIB IER5 IMPDH2 UBE2H ITGB7 NUTF2 PPIA CCND3 NPM1 IKZF2 RPL17 TANK FKBP8 H2AZ1 SERP1 TXN RPL23A TXNDC17 GK TTC39C GSPT1 MAP2K2 HNRNPA1 PELI1 GOLGA8A TRADD TAGAP TNF ID3 RACK1 KDELR2 CCDC66 KAT6A SLA GPSM3 TBL1XR1 DDX46 NCF1 ATP6V1F CSNK1G3 TRIP12 MYADM RB1CC1 RHOA RPS6KA3 TP53INP1 ATP5MK AKR1B1 GSTP1 ATP1B3 COTL1 GDI1 OSTF1 TUT7 STK24 OAT CD52 PPP1R18 DDX17 MAL CCT7 YWHAQ DDIT4 CREBRF DYNLT3 TAF1D MAP1LC3B HOPX DUSP2 STIM2 C18orf32 CDV3 RNASEK GLA ARGLU1 TNRC6A ARL5A MSI2 CFLAR CSRNP1 GPI RAB21 RAB5C TIMM17B GNB2 PAXX CELF2 RAPGEF1 RNF138 CNPY2 ZNF281 PLK3 APRT ADGRE5 TOMM22 PPP2R5C CDK11A ZEB2 GOLGB1 KIAA1191 EVI2B PRR13 APEX1 PPP1R15A ADNP FAM133B ZBTB1 ARF5 PNN CD47 CUTA CD8A MRPL54 CHCHD2 STMN1 ABRACL POLR2L NABP1 RIF1 P2RY8 LBH LGALS3 CD84 DCTN3 DOCK8 ODC1 ARL4A PLP2 CXCR6 TWF2 RPP21 LPXN MED13 FKBP4 NCBP2AS2 SLC3A2 ATP5PD ASH1L IL27RA ICA1 RAC2 VPS29 MIF RNF213 ARID1B SYNE2 CDC37 CD99 RPS26 ANKRD11 RBM4 UGP2 ATP5PO CD37 RCC1 ELF1 POLE4 IFITM2 RPS11 YWHAZ LSM4 NPIPB5 JUNB SHISA5 WNK1 KLF13 MYL6 HSPA4 COX5A S100A4 ZFP36L1 EFHD2 GAPDH BRK1 CLIC1 ITK HECA TCF25 GPR183 AGO2 DDX39A ANKRD12 SIGIRR RBM33 ITM2C SETD2 FAM162A PCNX1 NDUFS5 GNAI2 PNISR MXD4 GTF2I INSIG1 SAMD9 COMMD6 IREB2 RNF167 PPP6C UBE2S ARAP2 MCUB TBC1D15 PGC AHSA1 PIK3IP1 RNH1 RYBP DNAJB4 RPL23
